Source: Rummagene, which extracts columns of genes from supplementary tables. Genes are given as human symbols even where the study used another organism, and not in the table's order.

Genes (15): APLP1, APOA1, APOL1, APP, B2M, C1QC, C2, CFB, CHAD, CHI3L1, CHI3L2, DNER, DPP7, FCGBP, FSTL4
Column: pone.0300914.s004.pdf-0-AACT

Paper: PMC10962820
